Paper: PMC12839103
Gene lists read by software from the paper's tables and supplementary files (Rummagene). Names were converted to human gene symbols, whatever the organism studied; row order is not kept.

Column: brainsci-16-00054.nxml-Table_1-Gene
Genes (31): ALDH7A1 ANKRD17 CACNA1A CACNA1C CACNA1E CDKL5 CNTNAP2 DENND5A HCN1 HCN2 HCN4 KCNA1 KCNA2 KCNB1 KCNC1 KCNK10 KCNK2 KCNK3 KCNK9 KCNQ2 KCNQ3 KCNT1 KCNT2 PCDH19 PHACTR1 RELN SCN1A SCN2A SCN3A SCN8A TANC2
